Source: Rummagene, which extracts columns of genes from supplementary tables. Genes are given as human symbols even where the study used another organism, and not in the table's order.

Genes (8): FRRS1L, ZPLD1, MSH6, DYNC2H1, ESPN, NUFIP2, ATP13A1, TTN
Column: pgen.1005880.s006.docx-0-Gene
Caption: validation. We identified biallelic variants in eight individuals, all affecting different genes (Fig 1, **S6 Table**)  Genes with homozygous or compound heterozygous variants.(DOCX)  Click here for additional data file

Genes (8): PTPRD, LRBA, BIRC6, UBR4, HUWE1, LRP6, KCTD20, CFTR
Column: pgen.1005880.s009.docx-0-Gene
Caption: susceptibility genes in transposon-based studies [29,30]. We identified 18 variants in eight such genes (**S9 Table**)  Variants in genes previously identified in transposon-based CRC susceptibility studies and their involvement in cancer-related KEGG pathways.(DOCX)  Click here for additional data file

Genes (5): WRN, ERCC3, BLM, EGFR, BRIP1
Column: pgen.1005880.s005.docx-0-Gene
Caption: when present in a biallelic state.[12,13] We identified eight variants in six different genes (**S5 Table**)  Variants identified in cancer (syndrome) predisposing genes.(DOCX)  Click here for additional data file

Genes (1604): NNT, CNTNAP1, PMS2, EID1, PCDH7, SYNGR1, WWOX, TDRD12, MATCAP2, COL6A2, BMP6, LIN9, C6orf47, TCP11, UQCC1, CEP104, OC90, LRRK2, SLCO1C1, FLG, ATP11C, ATP11B, USP4, STAB1, BEST4, ARPC1A, TRIM39-RPP21, ITGB6, CIT, OR9Q1, RGS5, FLNA, LDLR, AOC2, AGPAT5, VIPAS39, NOBOX, SEPTIN9, HSCB, PAXIP1, LAMA3, ZYX, MDN1, ASCC2, GLRB, MARF1, CLTA, TSHR, FRYL, ACP6, ATP13A1, VAPB, ATXN2L, SLK, MPI, CASR, ZNF44, TRPM2, CPS1, LDHB, RASA1, WNK4, CPA2, ZNF823, TRIP4, NHSL3, ABCA4, BAG6, WDR3, HPS5, MYO18B, PIP4P2, UBR4, TLR4, LMAN2, POLD2, FEN1, PREX2, BUB3, UGGT2, PRSS23, NDNF, USP38, CHD1L, FLNC, ZNF76, LPCAT2, LRP12, ZNF529, SCYL2, RBPMS, STAG1, NAIP, UBE4A, FMNL3, TBC1D10C, DBX2, RAD51, ZNF74, OR5M3, RIPK3, ALDH18A1, MAPKAP1, GNG12, TMTC1, ARID1B, PERP, NARS1, R3HDM1, RAD54B, SULT1B1, OSBPL8, MORN1, LRP6, GRB10, MXD1, UTP6, ANKRD52, DNAH3, PIBF1, CNNM3, PCSK1, UPF1, DAZAP1, MYO5C, SUPT3H, TOM1L2, ANKEF1, FSCN1, PCF11, TRPM7, CASD1, ZBTB35, PRRX1, CHD3, IARS1, LRRTM3, SMTNL1, STK39, BLM, UGT1A7, NCSTN, ACOX2, FARP2, USP34, PPP1R18, ANXA4, SLCO1B3, MEP1B, LAMP5, CHUK, ZNF208, FRMD3, SP4, SERINC2, ABCC11, ELAVL1, COL24A1, GHSR, SENP2, MRPS14, NME9, ACAT1, SNED1, NUDCD3, PFKFB3, ADPRS, ITPKC, RYR3, KCNA10, PKN2, EEPD1, PDE6B, KDR, CPNE9, COL28A1, MITF, MYOM1, LYPD4, DZANK1, TLR3, CACNG1, CLK3, MYO1D, CEP112, ANKS4B, GALNT16, CEP85, TTC28, GALNS, BRD1, HTR2B, LHFPL3, PMFBP1, EREG, ABL2, STK32A, CTH, HEXD, PRKCQ, NOS1, DCC, OTOF, PUM2, NTNG1, GRIN2C, ZZEF1, ANKK1, EYA1, CRYAA, TMPRSS15, ITGA2, APOB, NUCB1, CSMD3, EIF4G1, BRIP1, DIAPH1, GUCY2F, RPL3L, HHLA1, PSIP1, BICRA, FGD6, MED23, MMAB, DOCK1, SDR9C7, SSU72, SCGB2B2, RETSAT, GAMT, SEC24B, CAMK2D, PRKAA2, RNF19B, PLEKHH1, TWF2, VAV3, ARL13A, SPTBN1, LAMA2, CCHCR1, TBCK, TNRC6A, SLC25A24, SH3BP4, DMXL2, PLA2R1, PTPN3, MTERF2, MR1, KISS1, PDZD8, SMARCA4, MYOT, ZCCHC7, CMTR1, PTPRH, ELAVL2, SLC47A2, UNC13B, RSF1, PARP6, SLC6A4, PYGL, DHX8, DGKD, SYNRG, AGTPBP1, TTLL2, MILR1, MUC4, CCP110, GUCY1B1, LTO1, TTC27, APEH, GNMT, PIGK, XDH, DSC2, SAP130, CNN3, CACNA1E, CILK1, SPATA20, CFAP184, CCBE1, GABBR1, DSEL, LRRC1, IDE, SPHKAP, RPGRIP1L, SLC38A2, EPHB1, EHBP1, TMEM263, GATB, MED13L, CEP41, PTPN23, MLLT10, F13A1, ATP6V0B, SPTBN2, DYSF, OBSCN, IQGAP2, BRINP2, PLCZ1, LRRC4, UBA1, SLC4A7, NAV1, BACH2, ZNF618, HEMK1, DNAH5, PCLO, ANKRD1, KIAA1586, ZCCHC2, CDH24, ANK2, EFCAB5, NRM, EXO1, MTMR8, GLYATL1, ALCAM, NAGA, SKIL, ACACB, BIRC6, ATXN2, BPIFC, ADGRA3, PADI4, ELMO2, NAMPT, MCRS1, MNMIP1, ADAMTS9, KRT32, POLR3A, SACS, XIRP1, RRAGD, FMO4, AKAP8L, CPSF2, WRN, OR1A1, ADAMTS20, OSBPL10, IREB2, SKIC3, VPS13D, UNC13A, GRK5, FRMD6, ZMAT3, WIPF3, SCN5A, MRPL46, SCN8A, FDXR, GYS1, SLC16A3, RMND5B, PLA2G4A, BCL9, BTBD8, SP2, RPUSD3, RBBP6, AADACL2, FRMPD1, HERC2, ETNPPL, UNC45B, SRRM1, OR5A2, PPIL1, CALD1, NIPAL4, SRGAP1, PARD3, DDHD1, ARID1A, TMPRSS5, SRR, TADA2B, DNAH17, DISP1, GPI, ZFHX3, ADGRD1, MYO10, ZSWIM3, SCN3A, CWC25, NALCN, SLC10A2, UNC13C, CA2, P2RY13, APBB2, DPP6, TYRO3, RHOJ, CSE1L, SASH3, FAF1, AHCTF1, SMTNL2, UGGT1, MMP8, PLP1, CWF19L2, ZNF446, FZD6, DPYS, ABAT, FAM135B, LAD1, ENPEP, CARHSP1, HOOK1, ARHGAP12, HAPLN3, EPHA5, POGLUT2, HSPG2, PALM2AKAP2, GRIK2, ARFGEF2, LEMD3, ATM, TCP11L2, CD1D, GOLGB1, PHIP, C2CD5, PTBP3, MMP2, PFKL, INSYN2A, SASH1, DHX57, KYNU, ANKRD23, MOV10L1, COLQ, MAP3K6, PIEZO1, SDF2, TTLL5, MAP3K1, FANCL, TWSG1, TMPO, IGF1, GIGYF2, TRPT1, LAMB1, POU6F2, BRPF1, LAMA1, RNF150, OCA2, CEP164, CCNY, CHD6, SHF, MYH1, SKOR1, DNAH7, RHBDD2, ANKH, PSMB6, COL5A1, TBC1D1, BRD10, POLR1B, ADAMTS17, WTIP, NBAS, ELOVL4, ADAMTS3, FLT3, DUOX1, BET1, PSMA2, MYOM3, BPTF, DCTN1, MASTL, AEN, NUFIP2, CRNKL1, PCNA, AHNAK, GYG1, CPVL, KALRN, GTF3C3, EPB41L2, NFX1, PARN, OR2M4, ACSF3, MPV17, FDFT1, RGS20, KMT2C, RBM7, SOCS5, CDKL3, FUBP3, SCN11A, RASAL2, VWCE, INSR, SLC5A10, CSF2RB, WFDC8, MYCBP2, SNRK, HERPUD1, HGS, EXOSC5, NOC2L, FAAH, CACNA2D2, NELFA, ADAP1, TUBB1, DRGX, THADA, ACP5, ST7L, KLHL26, BROX, SGF29, VWA5B1, ZNF22, SORBS1, NUP160, CLEC16A, DPH6, PPIP5K2, DSG4, CTR9, DFFB, BLTP3A, PTPN13, PAK5, SLC22A24, METAP1, CATSPERZ, BIRC3, ANKIB1, EPHA8, GLRA2, RHBG, IKZF4, SIT1, ALDH1B1, EFCAB14, SPECC1, PRDX5, SMG8, MYO1H, MEPCE, TTC39C, ZNF12, HBS1L, RBM26, MCPH1, TENM1, FICD, CLCA1, PALLD, MARCHF7, GASK1A, USH2A, NELL1, VWA3B, GRINA, MAP7D2, CHN1, GSN, GMPS, PMPCB, C1QTNF3, AP4S1, PRSS54, HTR1D, LRRC7, SLC68A1, WSCD2, CFAP161, ITSN2, NME8, CLGN, SETX, GOLGA1, STK40, MIOX, CHMP7, CARMIL1, OR2G2, SNRNP40, GATD1, SCAPER, SESN3, DHX37, KLHL25, SLC30A5, VPS45, CSMD1, NAGLU, ECEL1, PHKG1, KIAA0408, CHPF2, POLR1C, ZFC3H1, HIBADH, LRRC8D, MCM3AP, CDH23, PTPN12, ZNF226, DYNC1LI2, DCBLD1, FAT2, PARVB, LAMTOR2, AKAP6, RAD21, WDR88, ZNF276, FXYD3, ANTXR2, SMTN, ZGRF1, UBE2O, FRRS1, MOCS2, FHIP1A, MAP4K5, PSMB8, MYLK3, CACNA1D, SLC10A6, WDR87, POLG2, ASCC3, TAF9B, POFUT2, SERAC1, SLC30A4, DGCR8, JMJD8, TOMM70, TEAD1, PLA2G4E, MRTFA, MRPL1, KIF4B, MCCC1, PAH, FZD7, HTR3E, F5, SDK1, ARFGAP2, KIF5B, CEP162, TTYH2, NSD1, IFT172, TRA2A, TBC1D16, POTEH, MTFR1L, NLN, B4GALNT3, TNC, BNIP2, PDE4D, TALDO1, FUT8, ING3, TMEM171, RBM18, TMPRSS11A, GFRA2, PCYT1A, ATP6V0A2, ARK2C, TRMT2A, FBN3, AP1G1, COL12A1, TESPA1, MBOAT2, ZBTB16, CHD7, DOCK4, PWP1, SLC5A6, IQGAP1, KAT6B, A2M, CHRD, ARMC12, SCAF4, GSG1, CLEC1A, ABCB8, ARC, SLC60A1, CAND2, CFAP299, FUT2, ODAD4, NOTCH4, STAT5B, GJA8, ETV1, TOX3, GJA1, STAC, WASHC4, MLST8, SRRM2, STIM1, TRPM6, HCCS, ADA2, MYH11, TRPV4, MTA3, ATOSB, PITPNM3, NYNRIN, SAFB2, ELFN2, DHX35, GALNT18, BCL6, CTSG, ING5, CLMN, ERICH3, EIF4ENIF1, ACTRT2, EPHB2, BMP5, KIF19, ERLEC1, STX8, SLC19A3, DCSTAMP, RUBCN, SNX2, GOLM1, GCAT, GJB2, MROH8, DNAJC16, TNKS2, IFT81, TLL1, NAB1, SPOPL, GRK3, PGAM5, SLC25A12, GPRASP3, TRIM56, ZNF559, ABCC10, SPOCK3, PHYH, CC2D2A, IGF1R, OGFOD1, MTMR4, MAN2C1, TTN, CORO2A, ANKZF1, TRHR, NSD3, VPS39, TEKT3, EPAS1, ATP5F1B, C19orf44, SLC1A1, BRD8, EML4, ARHGEF11, ACOT6, SUPV3L1, TAP1, DOCK5, NR1H4, APH1B, ECT2, MED1, CYBRD1, GLI3, TBX19, ALDOB, HBP1, PNPLA8, DOCK6, LRP4, SLC50A1, ABCA6, ITPR1, BEST3, GLIPR1, PCDHA9, SERPINA10, ZC3H12B, FKBP10, PYM1, DNAH10, RHOU, INTS11, SALL1, ASPM, TMPRSS3, STS, ERCC3, STAB2, PLEKHM3, PCNX2, EXOSC2, CEPT1, ZNF594, SPATA4, PRB2, SNX30, EEA1, FNDC8, ASIC3, NARS2, NIFK, CORO1B, SCD5, MSH2, DDX25, SAFB, USP48, KBTBD2, UNC79, SFXN1, CPD, TBX5, GPC6, SETD5, USP32, OSBPL7, PPP2CA, CNTN1, KIAA1549, ALKBH8, ZDHHC5, SLC18B1, OTUD4, TIMELESS, KRT23, UBN2, PRRC2B, PCCA, KRT81, HTT, MELK, SNX5, MMP13, OR4K15, SOAT2, HIGD2A, PHF21B, CHORDC1, PHACTR3, RELCH, POP1, DUSP23, EIF2AK3, BMS1, SP100, SAXO2, MEI1, OVGP1, HADHA, TAS1R3, IFNAR1, BCAS2, OR4K2, MFAP2, DYNC2H1, EGFR, NUMA1, MTMR14, KCNMB4, TUBA3D, MYH4, EFNA4, H4C16, CD36, ANKRD11, IRS4, WDR17, OSBPL3, TRIML2, TNRC18, ATG7, GPR3, IMPG2, AK2, SARDH, AP5Z1, CFAP20DC, OTULIN, B9D1, GK2, NOS3, YTHDF1, PDK4, NUDT1, DPT, VIRMA, CLPTM1L, MOG, EGFLAM, NLGN3, ADGRB2, MIA2, P3H1, AP2A1, DUSP9, MBD5, ABHD1, ARHGAP19, ITIH2, SYNE1, SLC2A13, NFKBIA, TGM1, NCBP3, AAR2, CCDC169, LMTK2, DCAKD, ABCC4, PKP1, MID1, PDE6A, CLDN2, VWDE, ZNF8, EXPH5, SAMD9, WDR91, CFAP206, ATP6V0D1, DENND6A, MTHFD1L, ITIH5, TPK1, DERL2, SPARCL1, DNAJC6, RIPPLY1, NSFL1C, KCNU1, DIPK2B, SLC5A12, RAB5IF, TTF2, BAG5, USP24, RNF145, MET, VEZF1, KLHL18, LRP2, UBR3, ANGPTL1, PPFIBP1, GBF1, LRCH2, CLUL1, AP3S1, TYMS, XIRP2, SART3, SNTA1, DNAJC13, PTPRO, CRIM1, ADAMTSL2, NDUFA10, PTPRU, PDILT, WDR89, BMP2K, ANAPC16, SIDT1, DR1, ACTN1, TANC1, MROH2B, HIVEP3, IFT22, PLCB3, PSME4, SPTB, HACD1, SLC29A2, LRBA, OLFM3, PHYKPL, NEB, SPG21, CAPN6, OR6V1, ITPR3, PPP2R2B, DMD, OR6C4, SORCS3, ATRIP, DPP9, C7orf57, SNRNP200, PRKN, CDCA8, SSNA1, RIC1, TCTN1, BAIAP3, NPHS1, MON2, ROBO2, UBASH3A, ZDHHC16, LIMK1, SLC17A7, MME, POLK, CDNF, ANKFY1, MBD3, SNX13, ACO1, RAB31, SLIT3, HTR4, ACBD4, TRRAP, ATP2C2, SCYL1, SLC12A1, TSPAN15, SIDT2, MADD, FBLN2, UCK1, SLC5A11, SPZ1, SZT2, CCDC175, CFTR, VPS33B, CYP27B1, LRFN5, ST8SIA5, SLC71A2, DOP1B, PTER, YIPF5, PLAA, FGG, FAM181A, VSX2, ACADVL, BICC1, METTL18, TBCC, ING4, ZNF727, TBC1D10A, EVI5, LRTOMT, COL6A6, CCIN, CHTF18, DDX39A, EDNRB, KYAT3, SEC23IP, TYW2, HECW2, MYBL2, COL1A1, CIAO3, PPM1K, FBXO16, MROH7, SLC45A4, SHPK, CYB5R1, EPS15, PHTF1, BMPR1B, ARID2, FGF8, SVEP1, TMEM63A, MEGF8, PTPRT, ZNF792, APOBEC2, LILRB4, RRBP1, NID1, CCT4, ARPC5, TNS2, PGM1, LIPI, ICA1L, KRT14, NDUFB8, RFX4, ASCL3, B3GNT3, ENO4, PHKA2, KIAA0825, MACROH2A1, CAPN10, CAND1, USP13, NBEAL1, CORO1C, CDK13, CHMP2B, BLOC1S1, GPAM, ZCWPW2, ACSL5, PDIA5, POLR1A, CNTN4, MID2, TLN1, LUC7L, DNAH9, CRYGN, SLC22A25, UBXN2A, HUWE1, C2, ALG8, SEH1L, FNBP1L, LPIN1, SIPA1L1, SLITRK5, FARSB, DENND10, EIF2A, FRK, ALG5, DIP2B, LIMD1, PSD3, COG5, CACNA1S, NME7, CMYA5, ZBTB49, CD19, TRDN, IGSF10, GLOD4, CKAP5, PACSIN3, RALYL, ESPN, ARHGEF7, DNAJC21, ENDOU, PLRG1, CLASP1, FAM161A, IP6K3, FAT4, COPA, KIF15, LRRIQ1, TENM2, FAT3, AFF1, TCF12, TMC3, RFX6, UQCRB, TEC, CADPS, POLR2B, RERE, HECW1, GPR52, FAF2, HECTD4, IMPACT, PRKDC, STEAP3, HYKK, PCDH15, ATP2B2, KCNA4, RAPGEF5, RAPGEF4, CXCR1, EDEM1, HMCN1, CRMP1, SOAT1, MYO9A, EPB41L4A, ZSWIM4, DCPH1, MYLIP, MYH9, ATG2B, ZNF462, SYNPO, TMEM268, HELQ, DISP3, MBIP, RELL1, LGR4, NFATC1, KIF6, TGM4, OR9A4, STBD1, FMNL1, GTF3C4, PCDHB15, SYNGAP1, NAV3, CNMD, CEMIP, SEZ6L, ABCB1, ACVR2A, TAX1BP3, HIVEP2, L1CAM, FREM2, DSP, FSIP2, VEPH1, SLC12A2, TSPAN10, CEP350, TCHH, YLPM1, TFB1M, CEMIP2, TRAIP, NR2E3, IGSF9, STARD3, PCM1, ZAR1L, RALGPS1, VANGL1, PRMT7, AQP9, ARHGEF10, FABP4, TRIP12, ARHGAP29, RP1, TRIM67, MIIP, LTB4R, PLXNA2, DIS3L, VCL, ACOX3, SCFD1, ZBTB39, MSH6, WASHC5, PLXNB1, VPS35L, VPS13C, CPT1B, APPL1, PNLIPRP2, COL13A1, DYNC1H1, ITGAV, OCLN, SPEG, LNX1, UBASH3B, BEND7, SNX25, DST, UACA, BDNF, TBC1D15, FRRS1L, ADGRG7, CNDP1, SEMA5A, MMAA, GAK, MAN2A1, LMF1, SH3PXD2A, PCDH9, CGN, HBB, ALDH1L2, R3HDM2, NAALADL1, EARS2, NT5C2, ATAD2, SMYD1, AGBL1, SDR16C5, ADGRE3, ST13, GAPVD1, KDM5B, CACHD1, LIG4, CABCOCO1, DDX51, OR6S1, PITX1, STPG2, CHD9, ADPGK, KLB, TMEM131L, COIL, CELSR2, AASDHPPT, SLC26A8, RELN, WDSUB1, PSEN1, ITGB7, TMTC2, PRPF8, SPART, TTC13, HARS2, COG3, HYDIN, ITGA6, TMEM131, A2ML1, CFAP58, ASPHD1, HERC1, SPRING1, CDKAL1, TLN2, ILRUN, CARD6, WDFY3, CCNT1, TCIRG1, MAN1A1, CAMLG, NAA35, JMJD1C, USP6, ZFYVE26, TPP2, KRTAP1-1, RBP2, GALNT17, TM6SF1, ANPEP, ZSCAN9, ZNF518B, MED24, SMARCA2, WDR1, SEMA3D, DCTN2, ZFP2, DIMT1, GPR75, KRR1, USP47, TAF1D, SEC31A, THAP2, SLC40A1, FLNB, FRS2, PCOLCE2, FLOT1, PAPPA2, NR0B2, REC8, TNS1, NR1H3, AARS1, SSBP1, ZDBF2, MYH10, RNF220, KREMEN1, SV2B, ATRX, IPO11, SLC37A1, FOXO4, DENND2B, ZFHX4, FRY, BICD1, NCAPD3, WWC1, PDE5A, WDR5B, SSH2, RADIL, MYH3, TUBGCP5, DOP1A, ANAPC5, TBC1D4, WDR36, SPMIP9, EHD4, PARP8, COL11A1, CRACR2A, ZIC5, MMADHC, PWP2, ZNF189, PDGFRA, TXNDC11, RARS2, SPIRE1, SYCP2L, RPL19, EDEM3, ATG10, ZNF839, LHX4, MYH13, SLC13A2, TNKS, ATG12, MAP3K2, NEFH, ABHD12B, LZTR1, SETD2, NSUN4, ACSM2B, CES4A, ICE2, CALHM3, TAB2, RBM34, TBC1D8, GPR17, HHIPL1, MYPN, TRAM1L1, RNF123, MAP3K9, HEATR5A, WDR93, ZNF292, ARHGEF3, TUT4, CEACAM20, PLAU, AGMO, MVP, AOX1, ENTPD5, SCN9A, TAF7L, FAM114A1, ANK3, ARFGEF1, ANKRD16, HFM1, PRKAA1, MMP12, MACF1, NCAPG2, SLC2A7, PGBD5, SH2D3C, MYO19, TRPC4AP, NCOA6, PSMD1, KCTD20, ZPLD1, ADNP, GDF6, CCT6B, CASP2, BTD, PDHX, KIF1B, SLC39A14, ZNF177, YEATS2, SH3GLB1, WFIKKN2, TDP2, PLD3, ASPSCR1, DCAF1, KDM3B, OTUD7B, BRD3, SIN3A, ANXA10, ZNF836, RUFY3, RHPN2, MTG2, CABIN1, OR6Q1, DENND2A, FHAD1, DPP8, ZNF317, ACIN1, MOXD1, SYDE2, SCMH1, CNNM1, CAPN3, IGF2, DMRT1, THOC5, RAB11FIP3, RCC1, PLEKHG1, ANKAR, FN1, LRIG2, PTPRD, DPYD, VPS53, PKD2L2, TANC2, KSR1, PRPF39, IRX5, AGBL2, OBSL1, SFSWAP, XRCC3, PARD3B, PLXNA4, TBC1D30, DDX27, BCL6B, RLIG1, SIPA1L2, PSKH1, CIBAR1, RNF168, CD300C, AREL1, CILP
Column: pgen.1005880.s003.xlsx-S3_Table-Unnamed_9
Caption: 8–83 missense variants. In total, 279 protein truncating and 1,584 missense variants were identified (**S3 Table**)  All high-confident protein truncating variants (i.e., putative frameshifts, nonsense mutations and variants at canonical splice-sites) and non-synonymous variants with a PhyloP score ≥3.0 (missense mutations) that were absent from an in-house variant database (n = 2,037 exomes) and with a MAF of ≤0.001 in NHLBI-EVS database (n = 6,503 exomes).N/A: not applicable.(XLSX)  Click here for additional data file

Genes (5): BRIP1, SMARCA4, SYNE1, TWSG1, UACA
Column: pgen.1005880.s011.docx-0-Gene
Caption: rare variants in single individuals in candidate CRC susceptibility genes previously reported by others (**S11 Table**)  Variants in genes previously identified as candidate CRC susceptibility genes.(DOCX)  Click here for additional data file

Paper: PMC4764646
